Source: Rummagene, which extracts columns of genes from supplementary tables. Genes are given as human symbols even where the study used another organism, and not in the table's order.

Genes (5): IGF1R ERBB4 APH1B BCL2 CCNE1
Column: fonc-11-582277.nxml--Correlated_Gene
Caption: cBioPortal, the candidate genes were obtained, including CCNE1, APH1B, IGF1R, BCL2, and ERBB4 ( **Table 5**)  Screening results of gene group having correlativity with DNAJC12 by VBA programCCNE1APH1BIGF1RBCL2ERBB4

Paper: PMC7943744
